Paper: PMC11203454
Gene lists read by software from the paper's tables and supplementary files (Rummagene). Names were converted to human gene symbols, whatever the organism studied; row order is not kept.

Column: ijms-25-06546.nxml-Table_5-mRNA
Genes (5): CAV2 ACTB DRD2 DRD3 DRD5
